Gene lists read by software from the paper's tables and supplementary files (Rummagene). Names were converted to human gene symbols, whatever the organism studied; row order is not kept.

Genes (46): AHNAK2, AKR1C2, AKR1C3, ALDH3A1, ALOX5, ANKRD22, ARL4C, ATAD2, ATF3, BIRC3, CADPS, CAV1, CCN1, CEACAM6, CHI3L1, CLIC5, CST6, CTTN, CXCL8, DUSP5, EGR1, EGR3, EMP1, FOS, GPA33, H4C3, HEPH, HIVEP2, IER3, IL33, KLK7, KRT20, LGALS1, MALL, NRG1, PLAUR, RGS14, S100A2, S100A4, S100A6, SCARA3, SDC4, TIMP3, TNFRSF12A, TSPAN1, WNT5A
Column: pone.0043119.pdf-2-Gene_Symbol

Genes (36): ANG, ARL14, C19orf33, C2orf68, CNTRL, DUSP6, ENPP5, ITGA3, ITGB6, ITPKB, KLF4, KLF9, KLK1, KLK10, KRT80, KTN1, LRRC1, METTL21A, NEURL1B, NR1D2, RNASE4, RRAS, SCD, SERPINB5, SIX4, SLC16A5, SPINK4, SPRR3, SYT17, TGFB2, TGFBR3, TIMP1, TIMP2, TNC, TOX2, UBALD2
Column: pone.0043119.pdf-3-Gene_Symbol

Genes (49): ABCC3, AHNAK, AKR1C1, ANXA6, BHLHE41, CMPK1, EXT2, FOXO1, FOXQ1, GADD45B, GDA, H1-0, HES1, HOXC6, ID3, IDS, IGFBP6, IGFL2, KDM7A, KLF12, KLF13, KLF6, KLK11, KLRC3, MIDN, MSX2, MT1F, MYADM, NFAT5, PPIP5K1, PRAG1, PSMB9, PTPRF, QSOX1, RAB27B, RASA4, RHOU, SAT1, SELENBP1, SGO2, SPRY4, TFPI, TIPE1, TM4SF1, TMT1A, TNNT1, UACA, ZFP36, ZMIZ1
Column: pone.0043119.pdf-4-Gene_Symbol

Genes (47): ABCG1, APOBEC3B, BCL2, C1orf116, CA12, CCNG2, CSRNP1, DBP, DUSP4, EGFR, FAM110C, GAS2L3, GJA3, GSTA4, HOXB5, ID2, IL17RD, IL18, IL27RA, IQGAP3, IRS1, KLRK1, KNL1, LAMB3, LFNG, LY6G6D, MED13L, MST1R, MT1X, NEO1, NOL4L, OVOL1, PDGFA, RAB8B, RHEBL1, RIN2, RPS6KA3, S100A11, SAP30L, SERTAD2, SOWAHC, SYTL2, TBX3, TFF1, TGOLN2, TMCC3, VEGFA
Column: pone.0043119.pdf-5-Gene_Symbol

Genes (47): ANXA1, ARHGAP28, ARHGAP29, ATP9A, BCL6, CAPRIN2, CAV2, CD59, CLMN, EIF5A2, ENDOD1, EPHB6, EPS8L3, ETV5, FAM43A, GNAL, ID1, IQGAP2, IRF2BPL, KDM5B, KLF5, KLK6, LDLR, LIF, MACF1, MICAL2, MKI67, MT1H, MT2A, PAM, PCDH7, PNISR, PPARGC1A, SBF2, SCG5, SERTAD4, SFXN3, SOX13, SOX4, SPRED1, TMEM256, TNIK, TRIM15, TRIP10, VMP1, YPEL5, ZDHHC3
Column: pone.0043119.pdf-6-Gene_Symbol

Genes (26): ADGRL1, AK7, C5, CTSB, EFHD2, FAM131B, HRCT1, IFITM1, IGF1R, ITGB4, MTURN, NUDT4, PDK4, PITPNM3, PLAU, POLD4, PPM1A, PTCH1, PTK6, PTTG1, SELENOP, SERPINA1, SGPP2, SUN2, TNS4, ZSWIM6
Column: pone.0043119.pdf-7-Gene_Symbol

Genes (42): ADK, B3GALNT1, C1QTNF3, CAPN15, CHST13, CRTAM, CTPS1, DIRAS2, FOLH1, G3BP2, HPGD, HUS1, ING3, KBTBD8, KCNJ8, KIT, KITLG, MCM4, MSI2, NPEPL1, PAH, PIGW, PNO1, PPIF, PTGS2, RBM8A, RPL27A, RXYLT1, SCLY, SEC61A1, SESN1, SKP2, SLC1A3, SLC39A12, SMOC2, SRM, STRADB, STX3, TDO2, TMEM87A, TPK1, TRPS1
Column: pone.0043119.pdf-8-Gene_Symbol

Genes (47): ABCC3, ALOX5, ANG, ANXA1, BCL2, BIRC3, CEACAM6, CHI3L1, CST6, CTSB, CXCL8, EGFR, GSTA4, HES1, ID3, IGF1R, IGFBP6, IL18, IQGAP2, KLF4, KLF5, KLF6, KLK10, KLK6, KLK7, KRT20, KTN1, LAMB3, MKI67, MST1R, MSX2, NRG1, PDGFA, PLAU, PLAUR, PTCH1, PTTG1, S100A2, S100A4, S100A6, SDC4, SERPINA1, SPRY4, TFPI, TNS4, VEGFA, WNT5A
Column: pone.0043119.pdf-9-PC-related_genes

Genes (17): AKR1C1, CAV1, CCN1, CD59, CSRNP1, FOS, HOXC6, IRS1, ITGA3, LIF, QSOX1, S100A11, SOX13, TBX3, TFF1, TGFB2, TNC
Column: pone.0043119.pdf-9-Cont

Paper: PMC3416762
